Source: Rummagene, which extracts columns of genes from supplementary tables. Genes are given as human symbols even where the study used another organism, and not in the table's order.

Genes (6): GAPDH, ITGA4, ITGA5, ITGB1, KRT7, KRT8
Column: 13072_2024_Article_542.nxml-Table_1-Target_Gene

Genes (7): BCL6, CEBPD, NFIA, TEAD2, TEAD4, TRNT1, ZFX
Column: 13072_2024_542_MOESM1_ESM.pdf-6-FOSL1_JUND

Paper: PMC11106951
